Paper: PMC12316323
Source: Rummagene, which extracts columns of genes from supplementary tables. Genes are given as human symbols even where the study used another organism, and not in the table's order.

Column: v1.xml-Table_1-Unnamed_0; v1.xml-Table_2-protein; v1.xml-Table_3-protein
Genes (9): APOA1, APOA2, APOA4, APOB, APOC1, APOC2, APOC3, APOE, SCN2A
